Paper: PMC10067206
Source: Rummagene, which extracts columns of genes from supplementary tables. Genes are given as human symbols even where the study used another organism, and not in the table's order.

Column: 13048_2023_Article_1140.nxml--Gene_markers
Caption: various immune cell markers in OC cohorts of TIMER, GEPIA and TCGA database (Table **2**)  Correlation of C3AR1 with immune cell biomarkers in TIMER, GEPIA, and TCGA databasespCD19MS4A1CD79ACD8ACD8BIL2RACXCR3CXCR5ICOSIL12RB1CCR1CCR5CCR4CCR8HAVCR1IL21RIL23RCCR6FOXP3NT5EIL7RPDCD1CTLA4LAG3NOS2IRF5PTGS2CD163MRC1CD209CCL2CD86CD68CD14CD33ITGAXB3GAT1KIR3DL1CD7FCGR3ACD55ITGAMCD1CTHBDNRP1
Genes (45): CD1C, FCGR3A, ICOS, MRC1, IL23R, CD163, CD55, MS4A1, CD7, IL12RB1, THBD, CD14, CCR1, CD68, CD79A, IL7R, CCR6, IL21R, CD86, CD33, CXCR3, CD209, B3GAT1, HAVCR1, LAG3, CD19, CCR4, CCL2, CCR8, FOXP3, ITGAM, CD8A, CXCR5, IL2RA, CTLA4, ITGAX, NRP1, CCR5, PTGS2, NT5E, KIR3DL1, IRF5, NOS2, CD8B, PDCD1
